Gene lists read by software from the paper's tables and supplementary files (Rummagene). Names were converted to human gene symbols, whatever the organism studied; row order is not kept.

Genes (910): PFN1 MAP4 HSPA6 WDR1 RPS9 FASN PPP2R5D SUB1 NT5E MAPRE1 SEC61A1 ATP5PB TPD52L2 NACA HNRNPAB CD151 KIFBP EIF3E TMED9 LMNB1 CPNE3 PYGB ITGB4 TMPO P4HA1 S100A16 DHCR7 PGAM1 DNAJB1 SUMO2 MTHFD1 VEGFA HM13 EML4 TMEM109 EIF2S3 PHF14 LGALS1 RUVBL1 YWHAB TMED4 PTPN1 RPS3 ZNF469 RPS16 PSMC6 MCTS1 RPL34 FEN1 OGT EIF3K PDAP1 CHD3 AIMP2 NOLC1 TUBB3 MTLN F3 EHD2 SARS1 UQCRC1 IDH3A ATP2A2 LRRIQ4 XRCC5 H2AC6 PSAP NUP205 RAB11FIP2 MDH2 CTNNA1 FKBP1A PUM2 S100A6 PSMA5 CUL4B YWHAG HSP90AB1 ALDOA AGPS CAVIN3 LARP1 PTPA PLAT PSMD12 SND1 FAU GANAB CIAPIN1 GGT1 RPL13A TOMM70 PSMD7 AARS1 NONO ZFPL1 RAC3 PAK4 S100A10 RPL31 RPL4 CLTA EIF1AY PRKAR1A HNRNPL CCT6A RAB1B DHX9 RBMX REXO1 RPL7 SIN3A NCAPD2 RPS7 RPS4X RPL11 RNF169 AKR1B1 TSC1 MTMR10 EIF4A3 TUFM KRT8 ENO1 WARS1 CNN2 NUCLEOLIN STAG1 SETD1B RPL19 TCEA1 MAGOHB U2SURP HNRNPU TUBA4A PLEC TIMM44 ZC4H2 UBE2N TPM3 MVP EIF5A SLC25A3 TFG KHSRP BAG2 TUBA3E CCT5 HDLBP PPT1 TARS1 ATP6V1G2 COPZ1 RPL7A RPL36AL RPL15 SF3B1 ZNF462 EEF1B2 ENO2 MAT2A HNRNPD MCMBP EIF3D LYPLA2 PPFIA3 PSMB4 VDAC1 ETF1 FDPS DDX39B ARHGDIA RPS5 NPM1 GOLGA4 TFAM PGRMC1 YWHAZ SNU13 SRM TPT1 TXNDC5 SEC11A CNN3 HMGB1 MATR3 ATAD3A IARS1 PRPS2 NCF4 TMEM43 GAPDH SRRM2 MYOF CSTB IPO5 DHX15 S100A4 TOMM34 SRSF4 PSMB3 CAV1 DTX3L PSMA4 CNDP2 ABCE1 TAGLN2 RPL35 RNH1 TXNRD1 RHOG S100A11 ARPC1B PPP2R1A ANXA2 SRSF9 AIP HNRNPC ODF2L VIM PGP HINT1 SLC25A5 SMC2 RPS23 PTGES3 BANF1 PRKDC BZW1 SLC25A6 ALOX15B CANX TMEM126A HMBOX1 CTDSPL2 GRIK1 PUM1 PRMT1 TACC3 TPI1 SERPINI2 ARHGAP6 NDUFS5 HNRNPR RPL37A RASGEF1B ATP5PO DDAH1 HNRNPA2B1 RPS2 SLC25A24 TCOF1 HSP90AA1 ACTBL2 FKBP2 HARS1 TMEM33 MYO6 RPS28 RPRD2 ARFIP1 ARF1 MYL12A LDHA ARHGDIB NUDC TNPO1 SNTG2 ATG4C HNRNPK RPL38 TUBB RBP4 MCM2 ILF3 LIMA1 CAPZB DDX3X SEC61G EFL1 ARCN1 VAMP3 DYNC1I2 SGPP1 PRDX4 DSTN ACTR1A KRT84 NUP155 P3H1 DBNL SYNCRIP CAD TMED2 EIF3L ATP5IF1 SNRNP70 SF3A1 ACAT2 SP5 SEC22B GTPBP1 CACYBP SNF8 DDX17 OR10G6 UBE2I CHMP4B ATP6V1G1 PSME1 TRAF1 TSN HNRNPUL2 STRAP BCAP31 CAST RPS13 SNX2 HSP90B1 UQCRQ NAP1L1 GARS1 SERPINH1 YAP1 RPL28 STMN1 FAM81A MANF KLC1 RPL9 LUC7L2 CCDC47 RPL30 SLC25A1 RPS6 HSPA4 ADGRE5 COX7B SRSF1 RCN1 RPS8 PRDX6 XPO7 SEC61B CD44 PFDN6 PPA1 VDAC2 SEPTIN11 RPL3 JPH2 SLC3A2 RPL36 VDAC3 RPL23 ILKAP SRSF7 EIF4A1 STIP1 MYH9 HMBS HSPH1 UBA1 DBI ATXN10 TRIM37 TCEA2 RPS14 VASP CAPZA1 UGP2 DUT PRR11 POTEF PHPT1 TM9SF4 GIGYF2 CPOX CCT3 PCBP2 C19orf33 ZRANB2 PDIA6 HNRNPH1 VCP DARS1 CCT4 FLII GPRC5A PRPF19 RPL18A EIF4H RPL26 RPL21 PRPF3 CNP PEX5L DTYMK H1-2 SLC7A1 HNRNPA1 SSBP1 TBC1D20 SEH1L CUTA ACTN4 PRDX2 PHB2 PEF1 LMAN1 KTN1 ALDH18A1 CCT7 EIF3B ACTN2 IDE PFKM CLTC FBL SERBP1 BCLAF1 CLTB HSPB1 NUP62 NCDN ANXA5 TXN SH3KBP1 RPL5 PAK2 CPNE1 TM9SF2 MAP2K3 IFIT2 PGM2 RPS18 TALDO1 ARPC3 PSMC1 LRPPRC SPCS2 GIPC1 RPL18 UBXN4 SAR1A PODXL RPL27A RRBP1 EIF2AK3 HYOU1 IQGAP1 HSPE1 ANP32B H2BW1 RAB11A PSMA3 PPIA DGUOK H2AC18 LMNB2 UBA6 KIF5B TRIM28 SNRPA1 TMCO1 CFL1 H3-3A CCDC6 GLUD1 CHCHD3 NME2 UBQLN2 GSS LAMA1 CWC22 RPL17 FSCN1 RPL8 RPL14 TUBA1C TBCD YWHAE RPS11 KPNB1 TACSTD2 EIF3I RPL22 ACP1 PRKCSH BUD31 HSPD1 G3BP1 MARS1 LBR FAM187B PSMD3 SRP9 COX4I1 NMT2 DCTN2 KRR1 CTSD ROCK2 DLEC1 SLC5A3 RNPEP EPRS1 CAVIN1 EEF2 DNTTIP2 RPL37 RTN4 SH3BGRL3 UBE2D3 RPS15 PSMA7 SNRNP200 TLN1 HSPA9 LASP1 NCAPG PPM1G PPP5C FILIP1L HSPA8 H1-3 UBXN1 LARP7 PGD TBCA SLC39A10 ACIN1 TTYH3 OAT ACTN1 HNRNPF CDC37 ACOT7 DDX39A PGK1 CTPS1 TLN2 PGAM5 PCBP1 RPL12 ACTR2 NUCB1 FLNB DST CBX3 UBE2L3 PSMD6 MAGED2 HNRNPM CWF19L2 RANBP2 ANXA11 RBM3 ATP1A1 SRSF6 PLS3 ADISSP DYNC1H1 ACTC1 MBNL1 FGD6 SCP2 PFKP CDH23 KDM3B ABCF1 COPB1 HSPA5 AP2M1 ELP1 CLIC1 CAPZA2 RPL10A NELFB SMS H1-4 H2BC18 MSH6 PAICS RPS25 ODAD3 EZR IPO7 ACTR3 KRT18 GAPVD1 PDIA3 PSMD2 CORO1C PDCD6IP TGM2 RPL35A IKBIP PTBP1 RPS10 FMNL1 RPL29 SFN SPTAN1 CCDC137 ESYT1 CTSB SPTBN1 ELOVL1 PKM PSME2 TAP2 COPS2 AFAP1 RPS21 CTSZ ATP5F1B CKAP4 HMGA1 SET RPL10 TMEM115 EHD1 LONP1 SLC31A1 ERO1A HPCAL1 CDCA8 AHNAK P4HB MTPN UBE2D2 MYH10 RANBP1 ARPC2 CALD1 VCL EIF4E USP5 NUCB2 PSMC3 RBX1 LRBA GPI RPL36A PDIA4 NDE1 ACADVL XPO5 ARL6IP1 RDX TMEM165 EIF3J ITCH HSPA1B EIF3A DNAJB11 SLC27A4 CCN1 M6PR PSMC5 TXLNA TUBB2A DNM2 ATP6V1A APC2 UPP1 PDLIM7 SMC5 CAP1 KRT19 STOML2 ANXA3 TKT HDGF RPS3A SFPQ GSTK1 LDHB PSMA2 PPA2 ITSN1 TPM4 ANXA1 SUMO3 MYH11 H1-5 RBBP7 PRDX1 FMN2 KDM2B ATP5PD HMOX2 MCM6 ERH TOP1 RPS17 DIAPH1 RPL6 GLRX3 POLDIP2 SPR VAPB SURF4 RFC3 OPA1 S100A2 ZW10 RPS12 MYL6 RPN1 NUP93 CC2D2B LTA4H CRACDL ACSL4 TTN EIF4G1 PGRMC2 MTCH2 RAN INF2 SEMA3A SEC23B DOCK7 RAB14 COX5A ABCA7 IMPDH2 PLIN3 ST13 SLC25A4 KRT7 MYBBP1A SLC7A5 CAPG CDK11B PLOD3 CIRBP ALG2 H2AZ2 CAMK2D EDF1 DDX23 SF3A3 NAMPT SBDS DDX46 DSP RAC1 OSBPL11 RPL13 PSPC1 MACF1 NUMA1 SUPT5H THBS1 AHCY CCT8 CTTN THRAP3 RPL24 ATP5PF SSRP1 HADHA ACLY DDX5 EEF1D PSMD11 NHERF2 SRSF3 TIMM8A RPL23A SMN1 DNAJC7 HMGN2 BPTF ATOX1 RPS19 RPN2 TMED10 GSTO1 PABPC1 MYOCD HK1 XRCC6 MSN UBA52 RELA RPL27 MAP2K1 TIPIN ABCC4 SSR3 TOMM20 MBOAT7 MRPL58 DLG1 GNB1 OXNAD1 DES GART COPE VAPA ACO1 KARS1 ECE1 GCN1 ACTB YWHAQ ABCF2 TCP1 ARL3 SAFB MTNAP1 RPS15A ANXA6 SHLD3 PSMC2 RTN3 HMGB2 BPNT1 SEPTIN9 GDI2 TBCB GSTP1 NAALAD2 EIF3C CDK1 NUCKS1 RBM39 POLDIP3 ACAT1 ATP5F1A CCT2 WNK3 IGF2BP2 H4C1 BRD2 G6PD SHMT2 REEP5 DYNLL1 DIS3 HPCA HNRNPH3 H2BC5 CNPY3 PMVK DHX16 ARMC6 PHB1 FKBP4 MRPS21 CAPRIN1 SRRT NANS FAM114A1 AK2 AMOTL2 BTF3L4 FLNC ACTG1 ZMPSTE24 TUBB4B EXOC2 SNRPC LMNA H2AX CALR XPO1 TYMS FAM50A VARS1 TMSB10 EIF2B5 SRSF2 PPIH FLNA RPS20 SMTNL1 CALU RAB11B TOP2A TECR ITGA3 PELO MGST1 GLS NIBAN2 PPIB CSE1L EIF2S1 EIF3H LAMA2 BTF3 EFHD2 RPS29 PDCD5 EIF3M SLC2A1 GSN ANP32A IMMT IGF2BP3 RPS24 B2M PARK7 EEF1G SCAMP3
Column: SC-012-D1SC02230J-s006.xlsx-ONAyne_1_mM_vs_0_1_mM-Genename

Genes (882): MSN SUMO3 KRT81 REEP5 CDK5 RPL10 ARMC6 TEX264 NEDD8 CANX YARS1 OAS2 PHLDB2 CTNND1 DDX23 ARHGAP45 GBP2 SGO2 PARP1 TACC3 ADAR RPS4X HSP90AA1 CENPF HSD17B12 XPO5 AIMP2 TUFM RAB5C LMNA SNX19 S100A6 GLUD1 SEPHS1 LBR PKN1 NANS MSH2 PPA1 USP15 PDXK ACTL6A SMC2 TLN1 KARS1 PRKAA1 MT3 HNRNPC HNRNPK TALDO1 MSH6 RPL37 PSMD7 OAT ERLIN1 NNT HNRNPA0 PCBP2 ALDOA ARFGAP1 STRAP GNAI2 HNRNPH1 RPL36 NSUN2 CCT8 RPL37A TPM3 S100A10 MAPK8IP3 HNRNPM RPL11 MYOF EBP RNF20 TXN RPS6KA3 PAICS GALE HEBP1 XPO1 RPL5 TBCE SAAL1 KTN1 RPL13 PPID SRP9 PARK7 KRT8 ARL6IP1 NUDC GSTK1 ABCF3 PSMA5 LMNB1 CEP55 ANXA6 CFL1 TCOF1 VAPA SARS1 DUSP12 ALG2 VDAC3 EIF3H MTLN CCT3 MAT2A P4HB LRPPRC HSPD1 FBL LGALS1 CNN2 EIF2B5 FASTKD4 UBR4 ANXA1 STT3A SUB1 TIMM44 PDIA6 AHCYL1 EEF1G PAFAH1B1 TSN GCC2 UBQLN1 NUCLEOLIN SGPL1 ANP32B RPL15 ATP1B1 FYN HNRNPA1 PCM1 COPB1 PLS3 SLC3A2 CCT4 ENO1 RRBP1 UBA1 IFIT3 MYH9 CUL4A HSPH1 CTSD SEC23A ZW10 KPNB1 SEC22B SNRNP200 PSMC2 PPP1CB CCT5 RPS19 CDC73 G3BP1 ATP5IF1 TMEM33 OGT CDH15 RAN RFTN1 TYMS OPTN HSPB1 PDIA3 GPI CD151 HSP90B1 HSPA4L SERPINH1 EIF2S2 TRIM37 RPL7 KRT24 RPL24 SLC25A1 LDHB RPL22 SKP1 PTBP1 VBP1 PSPC1 BRD2 SEPTIN9 LMAN1 SLC25A5 ITPRID2 EIF3I VDAC1 AKT1 DYNC1I2 NPEPPS IRF2BPL PFKL ATAD3A VCP SFPQ SSR3 RANBP1 PHB2 PRKCSH PSMD6 SKA3 NUCB1 EIF3J INF2 FKBP4 NPM1 RPL3 SMARCA5 UGGT1 HNRNPD RPL23 SQOR ACTR2 PSMA2 MYL12A ATP5PD PHLDA1 SMN1 HDGF TMEM11 CCDC25 PDS5A ISCU SERPIND1 STK24 OSBPL9 SNRNP70 VAMP8 RPS9 COTL1 RPS27A PDCD10 APLP2 GAPDH ETF1 HLA-DRA FHAD1 ABCF2 SEC31A AIP SEC61G EHD4 GRIA2 SEPTIN11 RPL4 CAV1 ACTR3 SLC25A24 ARCN1 PRDX4 UTRN GBP1 HPCA PGAM1 CDC14A TM9SF3 NAT14 SLC25A4 HAT1 IDE H4C7 PHPT1 ACTB SMTNL1 RAC3 NME2 SNX2 GNPAT GCDH FASN KIF15 HECTD1 GARS1 CTSB S100A4 EIF3D OS9 EIF2S1 GMPS MAVS RPS5 RPS11 CAD MBNL1 NOD1 TPM4 PSMD2 RCN2 VASP CACYBP H2AC18 ARHGDIB TBCA H1-2 RPS25 ERBIN SEC61A1 ACO1 SEPTIN7 TMCO1 SUMO1 SAFB DHCR7 CHMP4B RPL23A DOCK7 PPM1G VCL RPL21 OCIAD1 PRDX1 TMEM126A TMED9 MTHFD1 EPHX1 XRCC6 CHD3 KLC1 SRSF3 H2AC6 SDCBP CCNH TM9SF4 CAVIN1 H2AX GRIK2 RPL27 HLA-A SPR DBNL KHSRP RUVBL1 SBDS MAP4 NAMPT MAPRE1 GART RPS12 ACTBL2 AK1 YWHAH FKBP2 RPL18A PSAP PSMF1 RPS28 ATP5F1B CAMK2D PFKP EIF3C TAGLN2 YIPF4 ATP6V1G2 PSMB3 EIF3A CHCHD3 NPTXR MDH1 NOMO3 GNB1 SLC25A3 RPS6KA1 PTPN1 EIF4A1 WDR1 PML CLTC CPT1A UBQLN2 PDIA4 SURF4 GEMIN5 PFDN5 DNAJA1 PTPN2 RPS13 H4C1 PRPF6 ACOT9 NUP62 SPINT2 SLC25A11 H2BC5 CSNK2A2 TOR1AIP1 SLC37A2 EHD1 FAM81A RPS6 RBBP7 GNL2 RBMX DCTN2 OPA1 PRKACA ACTR1A PDCD6IP HSPA8 RPS7 LONP1 DIAPH1 EIF3M ACSL5 ACSL4 NUB1 PSMD11 NUP93 XPO6 EIF2S3 MAD2L1 DDX39A CKAP5 FLNB SLC39A7 ATP5PO DTX3L ACTN1 CD44 MYL6 VIM MTCH2 MYO18B ODF2L CREB1 BPTF NUBP1 MRPL58 ANXA5 COPE AP2M1 GCN1 H3-3A ACOT7 EPRS1 NUP214 ALOX15B HMGN2 AKR1B1 ATP2B4 PRRC2C IPO7 RTN1 GSS NT5E HSPA5 DYNC1H1 G6PD ZRANB2 SF3A3 PLIN3 DEK PCBP1 CHMP5 GBF1 PELO RAB11B ADGRE5 SRSF6 RPL8 SEC23B CORO1C SEC23IP NBEAL1 RHEB SDHB IKBIP LRRC59 AHNAK EEF2 SAFB2 PSMD12 TACC1 GARNL3 RPS3 FLII STK10 GSN NAP1L1 TACSTD2 ALDH9A1 RPL19 CATSPERT EIF4H TUBA1C ANXA3 DDX17 CPNE3 MYBBP1A PODXL SLC5A3 STX7 HSPE1 CPOX IMPDH2 LRRC40 HMGA1 S100A3 JAK1 OXA1L ZNF462 C5orf15 HMGB2 EFHD2 USP5 MCTS1 TPT1 IPO5 RPL13A BCAP31 YWHAQ MED17 S100A11 CCN1 EXOC7 PPIA AHSA1 RTN3 PGRMC1 STAT1 KRT19 MAP1B SOAT1 CCDC148 TRIM28 KHDRBS1 SCP2 RPL36A EIF5B ATXN10 TPI1 PSMA3 UBA52 UBE2L3 PRDX6 ARPC3 TSLIG3A TUBA4A HNRNPA3 RPL10A PSME1 SRSF2 HM13 MRPL12 P4HA1 S100A2 SRSF1 PTGES3 VPS13D SSRP1 PTTG1IP SEPTIN10 SH3KBP1 SEC61B PSME3 OCIAD2 SLC39A10 SLC7A1 FDPS GEMIN4 TM9SF2 SAR1A TECR CSE1L SF3A2 ILK SMC3 BACC1 PSME2 EIF2B3 CAP1 ATP2A2 DNMBP PKM ACTN4 NUP155 CAPZB BSG P3H1 H1-4 CSTB FLNA CDC50A PGK1 ATP5F1A EIF4A2 PPIB PLEC STMN1 METAP2 RUVBL2 MAP2K3 HNRNPU TMEM41B PFN1 IQGAP1 KRT18 SMAD4 EIF3B STOML2 RPL34 HSPA4 GMPR2 TAP2 ATP2B1 DHX15 RPL6 CCT2 HSPA9 BDH1 MTA2 HNRNPF MKI67 F3 IGF2R EEF1B2 SPHKAP EIF4B DSP RAB13 CHD4 FKBP8 COPG1 GPRC5A UBE2C ZFPL1 HNRNPR YWHAG PLAT ESYT1 LRBA TBC1D2 PRDX2 NUP205 STAG1 PSMC5 YWHAB APIP DDX3X RAB14 GOLM1 SND1 ARFIP1 ST13 HYOU1 SLK AAAS EEF1E1 TWF1 RPS3A ATP5PB RTN4 CTTN AIMP1 LRPAP1 BZW1 VAPB NIBAN2 NCAPG2 KRR1 XPO7 THAP10 RPL35 UBE2N AHCY AARS1 TOMM20 TMED10 NCDN XPOT TGM2 JPH2 TUBB ANP32A EIF3E TFRC MYO6 GDI2 UBE2K STIP1 MAGED2 RPN2 ANXA11 RAC1 SET RPS27 NELFB CSDE1 CALR SLC1A5 TTLL12 RANBP2 NUP188 ALB CALD1 PRMT1 CHORDC1 RPS14 DDX5 HMGB1 ATOX1 RIGI CD74 PABPC1 CCT6A ARFRP1 CRACDL DSTN MTPN GDI1 EIF3L OLA1 HGS NUMA1 PLXNB2 PSMC1 IMMT EXOC2 TUBB4B PCNA ATL3 PGAM5 NUP88 NACA KLB SPTBN1 RPL38 TES XRCC5 MDH2 SLC2A1 SEL1L2 UBL4B PSMD3 ECPAS HK1 AGPS PPME1 SLC43A3 SUGT1 ARFIP2 SCARB1 PGRMC2 DNAJC7 ATP5MK NRBP1 CNPY3 PUM1 RPL29 ECE1 TPR EML4 MATR3 PHB1 HSP90AB1 RPN1 CUX2 BAG2 NCALD TMPO RPS8 PGD CAPG TPD52L2 LAMP1 GLRX3 EIF5A CCT7 DRAP1 DDX21 CSRP1 ERP29 TJP2 NOP58 CTNNA1 CBX3 RPL26 KRT7 UBA6 DYNLL1 DST CALM1 PSMC6 SLC25A6 UACA TMEM109 RIMOC1 ABCF1 RPL7A GRIK1 HNRNPL ATPAF1 SRRM2 HSBP1L1 SFN MYO1C CAPN2 ITGA3 CAPZA2 TNPO2 NONO EZR CAST TKT RACGAP1 RPL14 LMNB2 CNP ITSN1 EIF4A3 TFAM TSG101 EEF1D TCP1 LDHA FAM50A PRKAR1A TMED4 CIAPIN1 GSTO1 PSMD1 GRSF1 CDC37 RPL17 ZSCAN5A RAD23A FXR1 TBC1D4 STT3B PDCD5 SH3BGRL3 PRKDC CPNE1 MGST3 HPRT1 TARS1 SPCS2 RAB1B MTMR14 DNAJB6 CCDC141 SERBP1 GOLGA4 MGST1 LASP1 AUP1 POGLUT2 SLC31A1 MBOAT7 ATP1A1 CTPS1 CNN3 SPTAN1 NCAPD2 KIF5B PAK2 VDAC2 ARHGDIA PPP2R1A HNRNPA2B1 YWHAZ PCYT2 HSPA1B PPP2R1B FAU H2AZ2 SRSF7 CLTA CKAP4 RPL27A ABCE1 YWHAE CAVIN3 ERO1A LEMD2 TRIR
Column: SC-012-D1SC02230J-s006.xlsx-ONAyne_100_µM_vs_10_µM-Genename

Genes (1061): HSPA4 CAPRIN1 ITGB1 DHCR7 NUCLEOLIN TPM4 SPATS2L TMEM109 MAP2K3 AIP MSN SRSF3 CCT3 HPCAL1 ENO1 CTTN TXNIP RBMX CAVIN1 ROCK2 DNTTIP2 HSPA8 COPA YWHAB CAPZA1 CALM1 NUP88 SEPTIN11 NRBP1 HINT1 SRP9 CAV1 TRIM37 GSN MACROH2A1 OPA1 PSMA7 MDH1 PDLIM7 OPTN S100A6 RPL13A VIM UBE2D3 CSNK2A2 P3H1 SLC31A1 MTPN YWHAG USP10 CRAT AK2 PGAM5 FH SH3KBP1 C1QBP C5orf15 SSR3 RPS21 PSMA3 GIPC1 KRT8 SMC4 SHMT2 PDIA3 CCT5 TXNRD1 RAC1 G6PD RPS15A STAG1 CBX3 SRSF1 FLOT2 ATP1A1 RPS29 FAM114A1 BCAP31 FLOT1 UFC1 FKBP2 DNM2 DST CAD MANF ATP5MK DDX23 H2AX GSTO1 RPS2 SNX6 TARS1 ANXA1 CAMK2D CCT2 RPL39 ACADVL LRPPRC ATP5PO RPL35A TPM3 VDAC1 RBM39 RANGAP1 RPS3A TPD52L2 C19orf33 PRKACA COPB2 ANXA5 LMNB1 RARS1 ERO1A PTPN1 BPNT1 RPL22 RPL24 ACTL6A H1-2 HSPE1 FUS NCAPG LMNA YWHAH RAB21 BCLAF1 RPL38 PSME3 CSTF2 SURF4 NELFB DDX39A BTF3L4 TMED9 HEBP1 APLP2 DYNLL1 VARS1 DDX3X GLS POTEF GNPAT NUMA1 MOB3A UGDH PSAP PELO SCP2 PCNA EIF1AY UBXN4 HSPB1 ATOX1 EEF1D SPTBN1 OSBPL9 NUP62 ARF3 GRSF1 RPL17 LDHB RUVBL2 PSMD7 MTHFD1 CREB1 BAG2 IDE LIMA1 TXNDC5 FNBP1 RPS24 DNAAF5 SMC2 RPL10A HDGFL2 TBCA CCDC25 MVP LRBA ALG5 PRPF6 ACTBL2 ARFIP2 RPS11 RAB8A SGPL1 MBNL1 RPL18 TEAD3 HSP90AA1 GNB1 CNN2 PSMB4 MAGOHB EHBP1 LRRC40 DUT TGM2 CNPY3 CRACDL FLNB BTF3 TAF10 COPS2 SQSTM1 ACAT1 VAPA SRSF6 NIBAN2 TPD52L1 RAB5C SEC62 LRPAP1 NUP205 TOMM34 EPS8 DDX46 CAVIN2 RPL37A HNRNPA0 RTCB CSTF2T PDCD5 PSME2 PKM UBA1 CORO1B HNRNPK HNRNPA1 H3-3A HNRNPL NSFL1C DDX5 UBA52 FKBP1A RPL7A CCDC6 TUBB3 SMARCA1 HSPD1 LMO7 SEPTIN9 CAPZB UBE2D2 RPL10 DBNL RPS27 ALDH18A1 TMEM33 SH3GLB1 EZR ACOT7 MCTS1 ABCF1 CTSB KLC1 NUCB1 SNU13 PRDX6 NME2 SRP54 ATP5PB H4C1 CNDP2 PDHA1 SLC39A7 MRPL16 UQCRC2 TPM1 LDHA SEPTIN2 SLC5A3 CPNE1 HK1 RBBP7 PSMD6 AAR2 RPL4 TAP2 ANXA3 TMEM115 CDK1 KARS1 RPL26 SKP1 TES IMPDH2 KRT7 UBE2K PC PCBP2 NCDN AFAP1 PPM1G TBC1D2 RPL9 RPL23A LPP DIAPH1 SSRP1 PUM1 RHOG CAVIN3 LONP1 LBR UBE2I NUP93 PGK1 G3BP1 CCT8 GDI1 ALDOA KIF11 PHB1 IMMT ATXN10 RBM3 ZMPSTE24 UPF1 DERL2 RPL5 VDAC2 ATP5PD CATSPERT FADS2 YWHAE EIF3J INF2 ESYT1 PLEC HAT1 ZW10 SEC22B ELOVL1 EIF5B SNF8 SSBP1 RAN RPS25 TJP2 DNAJC3 FLNC EEF1B2 CALU ACP1 AKR1B1 GSTP1 USP5 SEC61G RPL36AL CHCHD3 RPL31 MDH2 ADSS2 IARS1 RPS19 TOP1 EIF3A MYO6 PSMC1 RPL14 SEC23B TACSTD2 FKBP8 TUBB4B EIF3I RPS16 DNAJA1 CD44 ABCF3 PAPSS2 CSE1L POLDIP3 SUPT4H1 CSDE1 RFTN1 RAB6A ABCE1 VAPB U2SURP EEF2 EIF3C ITGB4 ACTC1 PRKAR1A HSPA5 PTPN11 SRRT RNH1 SAR1A GSPT1 FBL PRPF3 FLII IKBIP HSPA9 DDX50 RUSF1 DARS1 RRAS ARPC1B SERPINH1 TOMM5 PTPA PSMD9 PPP1CA PDAP1 TCP1 ACTR1A QARS1 TLN1 PSMC2 M6PR ARCN1 EIF3L KRT85 PRPF19 KRT19 HDLBP PDIA4 FAU ARF1 PGRMC1 KEAP1 RPL27 KRT18 ALDOC SERBP1 MTLN SNRNP70 SEH1L MAVS ARHGDIA TOR1AIP1 DPP3 ACTN4 CPNE3 RAC2 ALB PRKDC MAP4 NPEPPS RIGI CD74 SUPT5H UTRN TAX1BP3 SND1 POLDIP2 VASP GIGYF2 TXN DIS3 CANX SMARCA5 HADHA CNRIP1 HSP90AB1 PRRC1 ACSL4 VCL HNRNPC NCBP3 HNRNPR NUCB2 NRGN DPAGT1 BZW1 DTYMK PGP PPID COX4I1 WDR62 TXLNA B2M RPL15 PODXL CUTA ABCF2 PPA1 VAMP8 CDC37 HDAC1 TFRC STIP1 HSPH1 EIF2S3 SAFB HNRNPA2B1 XPO5 HDGF EIF4E EIF4A3 ACTR3 PSME1 AP2M1 PUM2 HMGB3 SF3A1 EIF1AX OSBPL3 PDCD6IP ARPC4 SPCS2 COPZ1 PML TMEM165 SUMO1 ACAT2 TCOF1 NEDD8 STX4 PSMD1 PPME1 CFL1 SPR SART1 PRRC2C WDR1 TMEM126A GANAB LRRC59 NAP1L1 CHMP4B TECR SPEN RPL30 CLTC GLUD1 SEC31A RPS14 NMT2 EDF1 TSG101 CLIC1 PFKP H1-4 S100A16 CORO1C PRDX4 CLTA H2BC13 TKT MRPS9 DUSP12 UBE3A RPLP0 KHDRBS1 MYH10 ITGA3 EIF5 USO1 NCAPD2 RPS28 CCDC47 MAP1B MYL6 PFDN2 GFPT1 PLIN3 YAP1 RBM14 NCEH1 PLAT ATAD3A LTA4H HMGN2 GNB3 YWHAZ PDLIM1 ATP5F1B PARK7 RBM12 ATP6V1A GPRC5A RTN4 SNRPA1 PFDN5 RPL18A PRDX1 ZYX H2BC5 HNRNPH1 CCT6A NOC2L PPP2R1B PGRMC2 NPM1 SPTAN1 IRF2BP1 GDI2 ADISSP P4HB HNRNPU TUBB MBOAT7 VAMP3 MYO1C EIF3E TCEA1 SET CCN1 DCTN2 MAIP1 S100A11 DAZAP1 TPT1 CALR PFDN6 PLOD3 RBX1 NANS TUBA4A NOLC1 TM9SF4 PHLDA1 LASP1 MTCH2 ANXA7 GAPVD1 DHCR24 PSMC3 UBE2C MSH6 PTBP1 RAB1A CALD1 ACLY PDHX ARAP1 RPL23 CNP LUC7L2 PTGES3 TUBA1C RPL34 EPHA2 EEF1G MGST1 GARS1 TUBB6 SLC25A4 TIMM44 SIN3A DOCK7 ELP1 ECPAS NNMT SBDS BANF1 STT3A XPO1 PRKCSH DEK RPS9 MAPRE1 S100A10 ELAVL1 MCM2 TAGLN2 RPS18 TRIP11 CACYBP NAMPT OSTF1 RPN1 TNNI3K RPN2 SRSF2 OGFR LMAN1 FSCN1 SRSF7 PRDX5 HSPA1B RPS23 ATP1B3 DRAP1 ERLIN1 MCTP1 VDAC3 PMPCB TPR ITSN1 DLD PLS3 EIF3K RCN1 FEN1 RPS7 TNPO1 API5 ATP5IF1 HMGA1 H2BC18 UGP2 YIPF4 RAB18 EIF4A2 PPIA CMBL TMEM11 IPO7 PHKA1 IQGAP1 AHSA1 SYNCRIP RANBP2 DYNC1H1 IFIT2 CNN3 SNRPB2 GAPDH RPL3 RPLP2 KHSRP RDX RAB14 RAB11FIP5 RPL11 EIF2S2 MAGED2 RNF20 EIF3B DENR SAP130 ACTR2 HNRNPF ADGRE5 HMOX2 XRCC6 PSMD2 SNX2 RPS3 PHPT1 CIAPIN1 KIF5B DDT TM9SF3 HNRNPAB NONO ECE1 RPL27A SNRNP200 HMBS ANXA4 ACO1 DSTN EIF4B SH3BGRL3 NT5E EIF3H P4HA1 RPS20 ATP5F1A ST13 HMGB1 CTPS1 COX7B LSM14A TMPO GNE CYFIP1 LEMD2 DCTN1 PCBP1 RHEB RPL21 CAST MAP1LC3B OXA1L GCN1 RPS4X THAP10 YBX1 USP14 SF3B1 RPL12 IFIT3 PGAM1 XRCC5 SEC61A1 SRSF9 MARS1 H2AC18 TOMM20 S100A13 OAT AUP1 PABPC1 RUVBL1 RPS13 COPB1 PHB2 CDK5 TSN EIF4G1 RPS17 ACTN1 UBE2L3 EFHD2 S100A3 EIF5A SF3A3 NUCKS1 CAP2 CSRP1 SUB1 SLC25A5 FAM81A NDNF CLTB PSMA2 ATP1B1 PSMD3 LYPLA2 S100A4 SMS ANXA6 SGPP1 EPHX1 PSMD8 PSMD11 VCP DDX17 UBA6 SOAT1 ACSL3 YWHAQ UBE2N SEC11A EEF1A2 RPL36A LMNB2 HM13 CAPZA2 PSMC4 RPS8 FAM50A EML4 PPIB THRAP3 NAA10 MYL12A FASN MGST3 RBM25 XPO7 HNRNPA3 RPL8 PFDN1 HNRNPD USP9X HYOU1 GMPS ERH SLC27A4 TRA2B DNAJC7 SLC25A6 AFG3L2 RAB11A NIPSNAP3A RPS6 NUP98 MYH9 HNRNPM CWF19L2 AGPS STMN1 ZFPL1 CD151 EHD1 CS AHCY EHD2 MCM6 STK10 LARP4 TUFM PMVK ILF3 IRF2BPL TBCB AIMP2 TMED10 ADAR ATXN2L EIF4A1 SEPTIN7 AHNAK ARPC3 SLC25A3 BRK1 DHX15 BRIX1 MATR3 RAB11B EXOC2 ILKAP TBCE POLR2B LARP1 SLC3A2 TRIM28 S100A2 BSG BUD31 PPP5C DHX9 PSMB3 SLC7A1 CSTB GBP2 RNPEP NACA CAP1 GPI SARS1 PSMD12 HARS1 ARPP19 RPL36 CAPN2 RPL35 LGALS1 NUP155 H2BW1 TFG PFN1 SEC61B GOT2 EIF3D HNRNPH3 NUDC TPI1 SLC25A24 COPE ANXA11 PFKL DBI CCT4 PAICS PEF1 RPL7 COX5A SMN1 PAK2 PSMC6 CYB5R3 MYBBP1A ARMC6 SUMO2 PEA15 PDIA6 EIF2S1 MAT2A AIMP1 FMN2 ATP5PF TEX264 ARL6IP1 RPL28 SFN STRAP PYGB TOMM70 EIF2B5 TOP2A PAK4 RPL29 RANBP1 ACIN1 SUGT1 KTN1 STOML2 SLC16A3 FKBP4 NUB1 ITCH SFPQ ATP5MG PGD NHERF2 RPS12 NUBP1 RPL6 RPL19 IPO5 STX7 ALDH9A1 EIF4G2 TUBB2A CKAP4 SNRPD1 PSMA5 ZRANB2 CARS1 CAPG ARL3 DTX3L CTSD ARFIP1 UQCRC1 RPL13 FLNA WDR43 RRBP1 RTN3 RPS5 REXO2 GART TALDO1 MRE11 NAA15 ENY2 DSP PSMC5 GSTK1 GSS HPRT1 HSP90B1 DDX6 CCT7 EPRS1 EIF4H H2AC6 RPL32 PSPC1 LNPK PPP2R1A SMC3 ATP2A2 SNRPC SLC2A1 TMCO1 PES1 PRDX2 RPL37 MRPS21 UACA KPNB1 SF3B2 ATP5ME OCIAD2 SLC25A1 HIGD2A ACOT9 F3 ANXA2 MYOF HMGB2 TM9SF2 PPIH RAB1B FASTKD4 RPS10 MACF1 NIBAN1 SUMO3 LIMCH1
Column: SC-012-D1SC02230J-s005.xlsx-Overlaps_of_ONAyen_STP_alkyne-Unnamed_1

Genes (716): EIF2AK3 TPM4 PRPF8 ELF2 HSPA5 TRMT10C NUFIP1 FLNA RAB11A RPRD2 L1CAM RPL26 OSBPL11 KRT24 FAU CLTC RPS18 TCP1 KALRN ARHGEF37 MAP1LC3B CANX TFAM DNAH6 CPLANE1 RPS6KA4 ANXA6 RBFA ARCN1 KIFBP HNRNPC PPP2R3A HSPA1B PTPDC1 DYNC1H1 RAB1B SIGLEC5 TACC2 FASN AIP PPP1CA TBC1D5 EBP CASP3 KPNB1 CORO1C RPS29 RUVBL1 DHX16 WDR93 PTPN2 KDM2B STK10 DIAPH3 RPS15 UBA52 VAT1 MYBBP1A RBP4 KPNA1 RRBP1 STX7 SNRPD2 KRT18 SP5 RPS24 ZNF518A B2M ENTR1 TMEM43 PSMA4 SNTG2 VDAC2 ARPC2 SCAMP3 FILIP1L STAT1 BLM ARFIP2 HNRNPR NCF4 PPP2R1A CCT7 TMED9 EEA1 TARS1 AMFR DHX9 RPL27 ANP32A RPS4X ADSL DDAH1 PPFIA3 FLNB ACTG2 FZD4 DGKG MCMBP MYH11 SET UPP1 CLUH AMOT GAPDH H1-3 TIPRL EIF3C OCIAD1 RAB11FIP2 RPL15 USP5 TOP2A RPS16 CAD CACYBP AIMP2 GJC1 ITSN1 RAP1B SLC12A7 TLN2 PICALM PDIA3 KRR1 EXOSC3 DDX21 CSDE1 XIRP2 RPS17 MRPL58 NDE1 DNAJB1 SSNA1 HNRNPM PRDX2 MTHFD1 XPO1 RELA ANXA3 CHD3 CNP APC2 YTHDF2 NIBAN2 DAZAP1 TXN UNC45A DENND5A EIF3D HMMR MAP4 DPY19L4 OR10G6 RPS6KA1 CROCC2 CEP55 ATP2A2 SHLD3 PFKM MYOF GIN1 SF3B1 LARP1B BAG2 SLC7A5 RPL29 KCNAB2 FDPS DTYMK GOLGA4 BICD2 PAPSS1 RPL13A ENO2 MSH2 NPTXR CBR1 ABCA7 MAD2L1 MSH6 MAGI2 OXNAD1 DNAJB11 SFN AMOTL2 CCDC137 VIM VMP1 RANBP2 EHD1 DYNC1I2 KHDRBS1 MYH10 SEH1L MTNAP1 UQCRQ CAMK4 FGD6 PCBP3 CHERP SPTAN1 CHD5 SRSF4 RPL4 CKAP4 UNC13D TACC3 DDX5 THBS1 CCDC86 DEK KIF15 AKAP13 PHF14 S100A12 RPS8 ALG2 GRPEL1 PGM2 FAM227B ODAD3 PPM1G UBXN1 TDRD12 DCDC2B GTPBP1 MYH7 WDR45B HSPA1L P4HA1 XKR7 IDH3A CNN3 ZNF296 HMGN2 FYB2 RPL18A LRRC59 NDUFS5 ABCF2 HSPH1 USP9X APOL1 KDM3B RPL18 HMGB1 ROCK2 ZNF469 ARPC3 NBAS RPN1 CAST ARHGAP6 GNAI2 PLCB2 CTNNA1 RPL6 TCEA2 RPS13 ARHGDIB PHF3 CCDC171 WDR43 COL27A1 ALDH9A1 RFC3 RPL28 PRPH CDCA8 AARS1 UBE2L3 USP6 UQCRC2 SETD1B KDM4B PSMD7 MTHFR DES PALM2AKAP2 PAFAH1B2 SHISA9 DGUOK LARP7 LGALS1 C11orf91 PGK2 SEPTIN8 RPL27A TTYH3 SCAF8 ACTB CNIH4 IPO7 MYOCD CWF19L1 STIP1 EIF4G1 SYNM ODF2L CIT NUDC RAB13 PSPC1 SAFB2 CBX3 MPI EIF3M HMBOX1 PHOX2B CCDC192 VEGFA ARFIP1 HMGA1 RUFY4 TBCA ACTN4 NUP214 PSMD2 SPTBN1 KTN1 ATP2B3 ETF1 ODAD1 H4C7 DCTD HDGF BTAF1 DLST ALOX15B TALDO1 GGA1 ZNF622 MIPEP RAI14 TCOF1 CSNK1A1 PRKDC TBCD MAP1B SEC11A MACF1 SUMO3 CDH23 GPI PNRC1 TMED4 PLA2G4A THOC5 LRRC40 EZR SSRP1 RPS20 MTMR10 STX5 VDAC1 RPL35A BRD2 TUFM MPP1 CCT5 PFKP NSUN4 PDIA4 HNRNPH1 ACLY DDX39B STUB1 SYNCRIP KIF5B ACTN1 BTF3 RPL11 RUVBL2 RPS19 EIF4A1 PRR11 IARS1 SUPT16H RDX LMNB2 ANXA1 PHIP EPB41L4B WARS1 IGF2BP3 SLC25A22 CCDC154 GFPT1 UBE2O RPL17 CHCHD3 H2BC26 LMNA MYH9 ACTN2 GRIK1 PDE6A SAMD3 RNF169 SAAL1 ANXA2 ZC4H2 NUP188 TKT HSPA8 BCAT2 EIF1AX SLC9A3 TUBA8 SCRN1 RPL5 ARL6IP1 RPL3 TXNRD1 PPT1 SMS HECTD1 ATP6V1G1 SMN1 ABCC4 H1-5 TUBB6 SDHB SNRPB OCA2 RABGAP1L SDHA KIF27 BCLAF1 UACA YARS1 SIM2 BPTF TRAF1 PSMD4 DHX15 RPS7 TIMM8A YWHAQ STK24 TLN1 CYFIP1 HERC1 HPCA NAALAD2 RAC1 SLC35D1 HSP90AA1 PTGES3 LONP2 PRPS2 CFAP298 PRKCSH ACTG1 RAB5C CAVIN1 RARS1 SFPQ LAMA2 REEP5 SNTB1 SCLT1 TUBA3E CLTA DDX46 DDX3X LGALS3BP SLC39A10 PSMD6 TES SRRM2 CC2D2B KRT19 PSMC5 ANP32E PPA2 RPS21 CKAP5 H1-2 ZC3H12B AHNAK EXOC3 SGO2 HDHD5 STT3B TTLL3 KRT84 GARS1 ALDH7A1 FAT3 SMC5 SART3 DNM2 RAC3 ATP5F1B NAMPT RBBP7 PHF20L1 CSTB FLNC RAD23A TCIM RPL8 ECE1 PREB PRKRA MATR3 GTPBP4 CD44 HADHA DDX39A AP2M1 NOTCH2 RTN3 VCP FKBP1A IQGAP1 COBLL1 TUBA3C SRM METAP2 SCG3 STOML2 MAP3K5 HSPB1 GLRX3 POP7 OTUB1 SPRR4 TPM1 CPT1A OGT NUCLEOLIN TRIP10 CCDC148 MAP2K1 GALE FLRT3 ABCF1 BMS1 RCC2 AEBP1 TBC1D20 TMED2 GBF1 IFIT3 PSMB5 BTBD16 NNMT TARS3 SRSF6 RPL13 ATL3 VCL WNK3 PDC CWC22 GDI2 ZNF462 ACTC1 GGT1 IMPDH2 PSMD11 ANXA11 SLC5A3 RPS3A DHCR7 CALD1 TOMM34 RASGEF1B CDK12 TRAF3IP3 PDIA6 MAP3K2 HNRNPU CD40 HSPA4 PRG4 RPL19 EFL1 MKI67 MED17 GARIN6 PPME1 CASR FAM161A CTDSPL2 CDCA7 PRMT8 LUC7L2 PCM1 HNRNPUL2 CUL4B TMSB10 OLIG3 RAB11B TEX14 UTP4 CAPZA1 FAM76B H2AZ2 APOBEC3B OR11H4 LARP4 VTA1 TMPO RPL21 TUSC3 CIRBP FAM187B CGNL1 PSTPIP1 AHNAK2 TTN LRRIQ4 LMNB1 PLEC HSPA6 C5 GRIK2 CPOX CMYA5 CDK11B NDUFA2 POLD1 ACTA2 ATP6V1G2 HSPA9 TNFSF13B ANP32B SERPINI2 PSMA3 SMC1A STK38L PEX5L CLIP1 FMNL1 DIAPH1 SEC61A1 TSC1 REXO1 RPL36A GRM8 HARS1 TNRC18 RAPGEF5 SMTNL1 HSP90B1 APC YWHAE UBOX5 ILF3 ACTR1A JPH2 USP38 RPL7 SAFB XRCC6 KCNH7 MARCO RPS6 PDS5A CELSR2 MAGI3 VPS25 NUMA1 CSE1L SEMA3A FTL TTLL12 ALDOA IGF2BP2 TIPIN CCT2 RPL24 LAMA1 CALR TYMS GAPVD1 CAPN10 FXR1 PPIA TTC1 DLEC1 LRPPRC EIF1AY PSMF1 FLT1 TMCO2 CCDC186 EHD4 DLG1 PPP2R5D NUCKS1 ABCA5 DMD RPS25 ATP2B2 PGAM1 ATG4C HLA-A TGM2 PRMT1 STMN1 CTSZ UBQLN2 FAM194C GART CAPN2 NARS2 USP34 SPIRE1 EEF2 ERCC6 GNAS
Column: SC-012-D1SC02230J-s005.xlsx-Overlaps_of_ONAyen_STP_alkyne-Unnamed_5

Genes (548): DDX17 TKT MAT2A CCT4 NPM3 GIGYF2 CD2BP2 RPS18 HNRNPU NEFM HSPH1 MYL6 KIF5B RPS23 RPL37 CYB5R3 YWHAZ SEC61B SNRNP200 UNC45A SFPQ IRS4 SNRPD2 JPH2 LRPPRC RPS19 RAN ACLY H4C1 PDIA6 MYH10 SRSF2 PDHA1 MCM2 DDX39B PPIF EHD4 ANXA2 IGF2BP1 VEGFA FBL EEF1B2 HNRNPF HSPA1B GRM8 HK3 LMNB1 CAPZB PABPC1 GLO1 RBM12 TMED10 AHCY ENO2 WDR43 PSMD14 CFL1 HNRNPK ATP5IF1 CAP1 FILIP1L PRPF19 H2BC13 H3C15 TMED9 PES1 EPRS1 ATXN10 EIF1AX RPL13A DDX3X EIF4A1 SMU1 DNAJC7 SNX2 RARS1 IMPDH2 WDR26 UBQLN2 P4HB TXNDC17 RCN1 SRSF6 LMNA RPL18 SRSF3 RPLP2 TOR1AIP1 TRAPPC5 RPL14 CDCA8 ACTR2 LTA4H NDUFS7 ACAT2 MSN MTHFD1 RPL7A HM13 HNRNPUL2 TNPO1 UBN1 SNRPA1 PPP2R1A ADAR AK2 NSDHL RPS14 RPL34 RPS8 MYBBP1A SNRNP70 HDHD5 RPS20 SF3A1 DDX21 CCT3 RANGAP1 PPA1 DCTN2 RPL36 RPL19 RPLP0 PNRC1 TUBB4B SRSF9 PSMB4 RPS16 RPL9 HSPA5 NACA AIMP2 PSMB3 INTS1 FKBP4 ILF2 PSPC1 KPNA2 UBE2I RPL4 PSME3 ACTR1B SEPTIN2 CUTA PDHX ABCA5 RPA3 PSMC5 H2BC5 RPL36A RAD23B BUD31 XRCC6 TCP1 RPS5 UFC1 IMMT HSP90AB1 RUVBL2 ACTB BSG TCERG1 RPS7 XRCC5 RPL27 CLTC TMPO SLC25A24 FASN HMGB3 ACTR3 GALK1 SNX6 RPL27A HNRNPM HSPE1 SRRT LDHA CDK1 CSTB RPS25 EEF1D PHB1 H4C7 EIF1AY NANS OAT TCEA1 EBNA1BP2 KMT2B TUFM SRSF1 CALR PLS3 RAB10 HCFC1 NONO PRKCSH RPS10 KTN1 RRP1B HMBS TIMM50 TFAM TAGLN2 THOP1 PGP BCAS2 FUS TPT1 UBE2N PEBP1 SMARCC1 COPA GNAI1 VAPA ILKAP RPN1 NUDC C1QBP TPD52L2 PTGES3 CTPS1 NAE1 ANXA5 MCM6 TBCA RPL11 ENSA HMGB1 SPTAN1 RPS28 ZNF326 ATP6V0A1 EZR ST13 HSP90B1 RCN2 HNRNPH1 PDIA3 H1-2 PRDX2 BMS1 SDR42E2 RPL29 H1-5 MCM4 H1-4 UBE2D2 CCT6A PSMA2 HNRNPL SFXN1 PGD HSPA8 RPS6 SRSF4 RPL35 MAPRE1 EIF3I HNRNPDL YWHAG NUP155 SLC3A2 PRDX6 PGRMC2 RPL17 SF3A3 ANP32A ARHGDIA HSPA6 RIOK2 PDIA4 PGAM1 EIF4A3 PAICS GINS1 RNPS1 COX6B1 HNRNPA3 PYCR2 RPS17 PPIB RPS4X SAFB H2AZ1 CSNK2B IDH3A HNRNPA1 H2AX PCBP2 TALDO1 SMC2 CYCS WNT7A TMEM109 UBE2D3 PPP2R2A NUP93 TUBB CBX3 DDX46 PDAP1 PPIA RPS15A RPL3 RPL28 COPE CSE1L EIF3A RAC3 RPL7 EIF3G SERPINH1 RPL18A VIM CAPRIN1 ABCF1 RPL13 XPO1 RPL5 PSMA7 API5 HNRNPD MCTS1 DBI PSMC1 CYP51A1 SERBP1 MARS1 RPS2 POTEF PSIP1 PRKDC NPM1 RPL10 RPL26 ARPC4 SNU13 HDLBP LDHB HSPA9 RPL23 ALDOA RSL1D1 AARS1 NASP RPS3 NCDN GTPBP4 RPS29 RPS11 HNRNPAB KCTD12 EEF1G SNRPC CHCHD3 SF3B1 PARP1 RPL6 SRSF7 FKBP2 BTG4 PTBP1 RPS21 PSMC4 ABCE1 SARS1 SSB CCT7 DYNC1H1 GNL1 CCT2 SAR1A NUMA1 CACYBP ATP5F1C TOMM20 H3-3A NUCLEOLIN RAB13 ACIN1 TOP2A ACTA1 HSP90AA1 ACSL4 HNRNPC CA2 MDH2 SLC25A6 ARIH2 ENO1 RPS24 STMN1 BTF3L4 ABCD3 PDCD6IP SF1 PKM GAPDH LOC102724023 STIP1 TLN1 YWHAE RPL30 ILF3 PFN1 RPL15 VDAC2 PSMD6 SAP18 MYH9 STUB1 CANX MRE11 PMVK CDC37 ATP5F1B MAGED2 RPS27 PRPF6 KHSRP RRP1 PNPT1 DARS2 COX5B COX4I1 EIF3D DNAJB1 PGRMC1 THOC5 TXN RPL35A COX5A EEF1E1 HSPD1 UBA1 RPL8 EFTUD2 ERH CKB FTSJ3 SURF6 GART PGK1 RUVBL1 VCP AP2M1 COX7B SHMT2 LBR KIF22 NME2 GPI TPR ATAD3A PPM1G HNRNPH3 MIPEP ARF3 GARS1 HNRNPA2B1 DDX1 TDRD12 SLC25A1 H2BC18 ACP1 ANP32B SARNP INTS13 ANP32E YWHAB RPL22 YWHAQ SEC22B TPI1 LUC7L2 ATP5PB B4GAT1 TECR PSMA3 SLC25A5 CCT8 ETFA TARS1 RANBP1 HMGB2 RPS3A EEF2 UBXN4 TBX5 EIF3L EIF3C SPEM3 ZW10 LMO7 H2BC26 RPS9 SLC1A5 PFAS RPL10A PHGDH PSMD12 RPN2 CSK CALM1 RAB11A DLD SND1 DDX5 ATPAF1 GIPC1 SMC1A NOP14 IARS1 ATP5ME SSRP1 CSTF2 KARS1 RPS15 RPL23A SET PHB2 TXLNA NTPCR OXER1 ATP1A1 ATP5F1A C1QL4 PGAM5 THRAP3 RBMX CSDE1 CCT5 TRAP1 SMC3 MATR3 NOLC1 PRDX1 RPS13 G6PD LMNB2 RPL39 TRIM28 RPL24 SUPT16H PDCD5 DHX9
Column: SC-012-D1SC02230J-s004.xlsx-ONAyne_200μM_200μM_Lysates-Genename

Paper: PMC8580055
